Paper: PMC10213613 (part 4 of 4)
Gene lists read by software from the paper's tables and supplementary files (Rummagene). Names were converted to human gene symbols, whatever the organism studied; row order is not kept.

Column: mmc1.xlsx-Supplementary_data_3-Unnamed_14
Caption: Multimedia component 1
Genes (232): OAS2 PCYT2 SMAD7 SGCD LGR4 DBI APOA1 RBM38 ATP6V1G2 CTSB STEAP1 TGFBR3 MAFK NCOA7 SLC38A6 POPDC3 CHN2 TMEM132A RRM2 NECTIN2 TXNDC5 TGFB2 PAPPA NFIL3 C2CD2L RDH10 MRGPRF NFKBIZ LSM11 MEX3B AGRN KCNK6 AHNAK CRIP1 LPIN1 HES4 INSIG1 TMEM158 COL6A2 ZDHHC11 HSPG2 KRT8 VSIR NUAK1 SLC7A7 KRT18 DYNC2H1 KRT7 SLC9A5 SORL1 PLEKHG4 CDK6 DNAI4 TMT1A CECR2 GPRC5C IL32 PMP22 LPAR1 STEAP1B PLEKHF1 OPLAH SPATA6 ADAM33 RUNX3 CD68 DACT1 CCDC74B FLNC IER3 ZNF185 ID3 TBC1D16 PANX3 ARHGEF37 FGFR1 DIPK1B HSD3B7 XXYLT1 LRRC15 EXOC6 AFP ENPP1 PLAU OLFML2B KCNMB4 MYH10 ZHX2 TBC1D2 MMP23B HYOU1 TNFAIP6 IRS1 DNAAF11 SLC7A8 OSBPL5 CDH2 LMNA FZD4 GPX3 BAMBI RWDD2A C3orf52 MX1 NDUFC2 EVI5 TAB3 C2orf81 GSN COL10A1 GLI2 GDF6 ADM RFX8 COL6A1 ARHGDIB ITGA7 CTSK GYG2 MLPH SEC14L1 LPCAT2 BMP6 CHN1 PPP1R13B AHNAK2 CCDC85C GADD45G ANPEP MEI1 CMTM8 CBR3 SAT1 ITPKA SQOR HACD4 TSPAN13 TNIK DOCK10 SRGAP1 APLP1 CCDC7 ANKRD28 PRAG1 LIMCH1 HOXA5 ESS2 RGS5 CUX1 RDH5 SHB IL17RA SKAP2 FAM180A KREMEN1 TMEM120A WNT5B AKAP7 FADS1 FBLN1 ZNF641 PPARG TMTC1 SNED1 SYNE3 RNASE1 FGFRL1 SYNPO MME DAAM1 BAALC NDRG1 TNXB CTSO TLR4 CPEB1 FLNB CAV1 SPINT2 EDN1 FBLIM1 IRX3 CACNA1C ANKRD29 ID4 ATP2B1 PTGFRN PRRG1 EMP2 DCP2 HIVEP1 SATB2 PRDM1 FGD6 S100A6 SMAD6 PLK2 STEAP3 ZMYND10 TANC1 SSH1 PRRX1 TMEM87B WDFY2 KIAA1217 LHPP NIPA1 INPP4B WNT3 ARHGEF26 LYPD1 DDR1 TNNC1 EMP1 ARAP3 GPNMB ECE1 SNX21 SH3BP4 RAB9B CD82 RASSF7 ZNF850 SHC3 ADAMTSL1 CD109 FLI1 PCOLCE MX2 NT5C2 GATA6 JUP
